Paper: PMC11396881
Source: Rummagene, which extracts columns of genes from supplementary tables. Genes are given as human symbols even where the study used another organism, and not in the table's order.

Column: 12920_2024_Article_2008.nxml-Table_1-SYMBOL
Genes (43): ADCYAP1 ADCYAP1R1 ADM ADM2 ADRA1A ADRA1B ADRA1D ADRA2A ADRA2B ADRA2C ADRB1 ADRB2 ADRB3 CALCA CALCR CALCRL DRD1 F2RL1 F2RL3 HRH1 HRH2 HRH3 HRH4 HTR2A HTR3A MMEL1 MRGPRX1 MRGPRX2 MRGPRX4 NGFR NPFFR2 NPY TAC1 TACR1 TRPA1 TRPV2 TRPV3 TRPV4 TRPV5 TRPV6 VIP VIPR1 VIPR2

Column: 12920_2024_Article_2008.nxml-Table_1-ENSEMBL
Genes (41): ADCYAP1 ADCYAP1R1 ADM ADM2 ADRA1A ADRA1B ADRA1D ADRA2A ADRA2B ADRA2C ADRB1 ADRB2 ADRB3 CALCA CALCR CALCRL DRD1 F2RL1 F2RL3 HRH1 HRH2 HRH3 HRH4 HTR2A HTR3A MRGPRX1 MRGPRX2 MRGPRX4 NGFR NPFFR2 NPY TAC1 TACR1 TRPA1 TRPV2 TRPV3 TRPV4 TRPV5 VIP VIPR1 VIPR2
